Paper: PMC13791741
Source: Rummagene, which extracts columns of genes from supplementary tables. Genes are given as human symbols even where the study used another organism, and not in the table's order.

Column: 12967_2026_8816_MOESM3_ESM.pdf-0-CD36
Genes (9): HPGD, SPINK1, SHH, APOA1, AKR1C3, POF1B, ENO2, HSD17B6, F5

Column: 12967_2026_8816_MOESM3_ESM.pdf-0-SHH
Genes (9): APOA1, F5, AKR1C3, MET, HPGD, POF1B, CD36, EGR1, SPINK1

Column: 12967_2026_8816_MOESM3_ESM.pdf-1-UGT2B17
Genes (9): AKR1C3, HPGD, POF1B, SPINK1, IFIT1, ENO2, HSD17B6, SHH, F5

Column: 12967_2026_8816_MOESM3_ESM.pdf-1-POF1B
Genes (9): HSD17B6, AKR1C3, CCND2, HPGD, IFIT1, F5, MX1, MET, TGM4

Column: 12967_2026_8816_MOESM7_ESM.csv--Supplementary_Table_S1_480_curated_genes_used_in_spatial_transcriptome_analysis_Xenium
Genes (477): APOL5, LPL, CAVIN2, SREBF1, LCAT, GPR183, TFF3, ERG, MZB1, ATM, CD274, HIGD1B, AKR1C3, STK11, NKG7, MCF2L, CD3E, DPP4, SPDEF, HDLBP, ASPN, SEMA3C, IL7R, PA2G4, LRP6, MX1, GATA2, NPY, TM4SF18, PHGR1, RARB, MGMT, PLD4, PECAM1, CYP11A1, DUSP2, LAG3, DST, TNFRSF9, PPP2R1B, FGFBP2, SOX18, KLHL13, PDS5B, LTBP2, GZMA, PMVK, OGN, DHCR7, APOL2, TGIF1, COL1A1, AKR1D1, SCAF11, CSF2RA, GNG11, RDH11, ENO2, FGF8, MYH11, KLRC1, CD247, NNAT, INMT, NFKBIA, TFPI2, TMEM100, FUT8, UBE2C, TOP2A, C7, HSD3B1, BRCA1, MEDAG, CYP7B1, TCF15, IRF8, TNFRSF17, PDK1, IRF7, C1QA, EGFR, TM7SF2, CYP51A1, NSD1, ABCA1, OSBPL1A, HSD3B2, TCL1A, CXCL10, CA4, STAB1, RAPGEF3, CLN3, CD68, PRKAB1, PTN, SART3, CASP3, CD8A, PLA2G7, FHL2, MS4A1, COCH, SNX17, CD36, PARK7, NCOA4, IGSF6, LGALS1, ABCD2, NSDHL, TIMP3, PRDM1, ALDH1A3, MET, APOL1, FOXO3, INSIG1, COLEC12, TCF4, SUMO1, VCAN, CD86, PATZ1, IL33R, NR1D2, GOLM1, SYP, HPN, HIF1A, CD1E, MRC1, CRISPLD2, ABCA6, DLC1, CXCL9, PIAS1, SPI1, APOBEC3A, ACKR1, MEF2C, NR1H2, PLAC9, IGF1, CYP4B1, PDPK1, ELK4, CREB1, HMGCS1, FDFT1, ACAT2, MED17, NR0B2, GNRH1, CLEC4E, STAB2, APOE, TRERF1, LRP10, SCARF1, FCN1, CD83, DAXX, NFKB1, CAV1, CREBBP, SOX17, CDKN2A, PCNA, CD19, DDX11, CD34, MED16, TIMP2, CCND1, AGR2, LILRA4, DHCR24, CAMSAP1, IL3RA, LAMP3, NR4A1, EGR1, HAMP, DKK3, RCHY1, AKT1, IDI2, KLRD1, NCOA2, NUPR1, CD93, SPARC, CYP7A1, CRISP1, ABCA8, CNBP, DHRS9, HSD17B3, TNFRSF13B, PTGS1, MED1, FASN, MMRN2, GSTP1, BTNL9, PMEPA1, SUPT7L, MVK, SRD5A1, CTLA4, SFRP2, S100A12, IL6, ZMYND15, LY86, NRIP1, SPINK1, NPC1L1, APC, HAL, PARP2, PCOLCE, CCR7, APOB, EGFL7, CCNG2, ETV1, MEST, STS, IDI1, PIM1, TENT5C, RGS16, STARD3, USP5, UGT2B15, VLDLR, PCSK9, CYB5R3, SLC5A8, TFPI, MSX1, SPON2, FAS, UGT2B7, OSBPL5, VSIG4, CYP46A1, INSIG2, ACTB, HMGCR, CXCR4, CLEC14A, TBL1XR1, CSF3, RETN, POF1B, ANPEP, POR, CD4, TGFB1I1, MED4, DECR1, ADGRL4, CDC25B, PDGFRB, KLK2, EZH2, CCL19, UGT2B17, ACTN4, EEF2, TMPRSS2, LOXL1, MNDA, VEGFA, UCHL1, TNFRSF10D, ACTA2, SHBG, RBM39, NUSAP1, CTSG, BCL2, SCGN, WDR19, SRD5A2, NDRG3, CDK1, VWF, APPL1, NPDC1, APCDD1, LIPE, CXCL6, ECT2, SOX4, PRKAA2, CD300E, LRP1B, TGM4, TP53, HSD17B2, MED13, SREBF2, GEM, LDLRAP1, CD3D, MKI67, ANKRA2, GPRC5A, GZMB, CD1A, SCARB1, CLDN3, RERGL, CEACAM20, PPARG, ANGPTL3, NET1, CYP39A1, MVD, STC2, PAK2, KLK3, MYLK, ITGA6, HES4, SERPINA3, CCND2, LRPAP1, CSF1R, AR, KLRB1, CAMKK1, THBS2, CD2, ADAM28, MPEG1, FKBP4, PRKAA1, ANGPT2, ESR1, SCAP, MAPK1, PIAS2, MS4A6A, MARCO, TAC1, MLPH, ACAA2, KLK4, DNASE1L3, SERPINB2, PIAS3, SNAI1, FBLN1, CAV2, P4HA1, DIRAS3, CENPF, RACK1, DPT, APOLD1, LRP12, PDLIM4, CAVIN1, LGALS4, NR2C1, CCNB2, HMGCS2, BRCA2, CD1C, GPX5, MS4A4A, PRKAG2, TREM2, MAMDC2, FBN1, FOXP3, FDPS, SOX2, LEP, CD14, SHH, MAX, ASAH1, PMP22, IL2RA, ECSCR, CDH1, CALR, PLCG2, EPCAM, AIG1, RAMP2, CALCOCO1, S100A4, SFRP4, NR1H4, SRY, PDLIM5, APOA1, MFAP5, RASSF1, CYP17A1, AKR1C4, CPED1, TIMP4, SFRP1, LDLR, PDGFRA, NKX3-1, MCEMP1, MED14, SELL, SEMA4D, MTO1, HSD17B4, SORL1, PRF1, MALL, GCA, TBX3, APOF, TCIM, MED12, CCNA1, CD27, MS4A2, PPARD, ZMIZ1, ZNF185, YAP1, NR1H3, CYP19A1, SOAT1, AQP9, MYC, ABCG1, MED24, CTSK, KIT, BCL2L11, TPD52, FOXA1, CD70, SQLE, CD28, GNLY, PTEN, F5, GRP, CXCL16, IL4, MMRN1, PSCA, IFIT1, CD163, NCOA1, HAVCR2, BMAL1, KAT2B, HPGD, NTN4, IFNG, APOA2, PTPRC, STEAP4, AQP3, ACACA, CLECL1, MBTPS1, CDH13, HSD17B6

Column: 12967_2026_8816_MOESM7_ESM.csv--Unnamed_1
Genes (476): FOXA1, SREBF1, HSD3B2, GNLY, TPD52, FKBP4, GSTP1, TIMP4, CD70, LIPE, INSIG1, SYP, MARCO, PMEPA1, SOX2, PHGR1, FBN1, OGN, PPP2R1B, NFKB1, DDX11, TGFB1I1, CD1E, SNX17, UBE2C, RAPGEF3, TREM2, CENPF, MX1, NR4A1, NR2C1, MED14, RASSF1, SPARC, CSF1R, PDK1, TCIM, EEF2, LPL, ABCG1, NKG7, HES4, DHCR7, NUPR1, MS4A1, MYC, CRISPLD2, LRPAP1, MLPH, MCEMP1, HMGCS1, BTNL9, ENO2, GPRC5A, SCARF1, ERG, MALL, CCNB2, SNAI1, DNASE1L3, CD28, SOX18, PTPRC, PCSK9, SUPT7L, IL6, VLDLR, ASPN, TGM4, CAMKK1, CD1C, ECT2, SOAT1, DIRAS3, APOL1, IL33R, PRKAA2, SUMO1, ITGA6, DPP4, VEGFA, NR1H3, FGF8, MET, SFRP2, MAMDC2, ADGRL4, PIAS2, DHRS9, MSX1, TFF3, NR0B2, MS4A2, LY86, LRP12, TIMP3, IL4, COCH, BCL2, PAK2, CDC25B, PCOLCE, TGIF1, CYP46A1, MEF2C, DAXX, NDRG3, PECAM1, APOF, FDPS, TNFRSF13B, TCF4, FHL2, PDLIM5, SELL, VSIG4, NNAT, CD4, ABCD2, LDLR, CYB5R3, RDH11, WDR19, VWF, MAPK1, CD93, TFPI, CPED1, KLRC1, ZMIZ1, HSD17B4, MKI67, TCL1A, EPCAM, PRKAB1, DKK3, TNFRSF9, CXCL16, GNRH1, CTLA4, FGFBP2, BRCA2, ASAH1, SCGN, LOXL1, CRISP1, ATM, KLK3, MZB1, APOLD1, CD83, FDFT1, IL3RA, CYP7B1, PRKAA1, TNFRSF10D, RGS16, TAC1, MED17, CTSK, LTBP2, TCF15, GPR183, GOLM1, CCND1, IFNG, MCF2L, AQP9, COLEC12, MEDAG, HMGCR, CREB1, SCARB1, CYP7A1, PTEN, SHBG, CDK1, GCA, CSF3, HIF1A, ECSCR, CD8A, UGT2B7, KLK4, LAMP3, SEMA4D, ANPEP, AKR1C4, TMPRSS2, GATA2, MED12, APOL5, PRKAG2, CD1A, LEP, TNFRSF17, RACK1, TP53, BRCA1, APOBEC3A, RARB, PDS5B, ELK4, RETN, CSF2RA, TBL1XR1, MMRN1, IFIT1, HIGD1B, INMT, STARD3, SART3, PDGFRB, PDLIM4, ANGPTL3, LGALS4, TM7SF2, MEST, AQP3, MBTPS1, KLK2, UCHL1, CLEC14A, PLA2G7, MAX, HAMP, SPINK1, FAS, CYP51A1, HAVCR2, APCDD1, ZNF185, HMGCS2, CAV2, RCHY1, TBX3, MRC1, KLHL13, MVD, CEACAM20, CD163, NET1, DPT, STC2, CD68, CDH13, CD27, GPX5, POR, SFRP4, PTGS1, APOA1, CDH1, NR1H2, ZMYND15, OSBPL5, S100A12, MGMT, CYP11A1, PTN, CCR7, MYLK, CD2, THBS2, INSIG2, CCND2, NKX3-1, PDGFRA, PRDM1, HSD17B2, SCAP, NSD1, CCL19, CXCR4, PPARG, UGT2B17, GZMB, FBLN1, SEMA3C, NRIP1, DLC1, SERPINA3, EGR1, PPARD, TRERF1, CD3D, STK11, OSBPL1A, GNG11, SORL1, PRF1, LRP6, NCOA1, CD3E, CCNA1, APOB, CYP39A1, MED16, NPY, IRF8, CD247, ACTB, EZH2, AR, MPEG1, TFPI2, AIG1, SCAF11, PIM1, PSCA, CLEC4E, CD19, SOX17, NCOA2, KIT, ABCA8, KLRD1, CALCOCO1, STS, PATZ1, CAVIN2, NSDHL, S100A4, LCAT, SPI1, CD36, SRD5A2, APOE, MYH11, MS4A4A, NTN4, CYP17A1, ACAA2, ABCA6, GZMA, HSD3B1, ACACA, MNDA, PMP22, CD274, CYP4B1, MS4A6A, YAP1, RAMP2, NFKBIA, CNBP, TOP2A, CAV1, CD34, GRP, CDKN2A, TM4SF18, HSD17B6, DHCR24, VCAN, NPC1L1, ACTA2, AKR1D1, SREBF2, TMEM100, LDLRAP1, HSD17B3, PLAC9, NUSAP1, SLC5A8, CTSG, PIAS3, MED13, SPDEF, RERGL, CD86, F5, CYP19A1, FOXP3, PARP2, CD300E, ALDH1A3, KLRB1, HAL, MFAP5, STEAP4, HPGD, DECR1, PLCG2, IGF1, PCNA, CXCL6, DUSP2, PLD4, SERPINB2, MED1, KAT2B, PMVK, CALR, PA2G4, NCOA4, MED24, IL7R, NR1D2, SHH, TIMP2, C1QA, AGR2, CA4, RBM39, CCNG2, NR1H4, MTO1, CAVIN1, FCN1, SOX4, PARK7, EGFL7, LAG3, FUT8, ANKRA2, FOXO3, P4HA1, IRF7, STAB1, AKT1, CLDN3, APC, POF1B, LILRA4, SRY, SFRP1, CREBBP, MVK, ACTN4, MED4, ACKR1, FASN, APPL1, LRP1B, ANGPT2, ACAT2, LGALS1, HPN, IGSF6, MMRN2, PIAS1, PDPK1, CLN3, NPDC1, SPON2, TENT5C, ETV1, STAB2, APOA2, CXCL9, ESR1, HDLBP, GEM, BCL2L11, EGFR, IDI1, USP5, AKR1C3, BMAL1, CASP3, DST, CAMSAP1, CXCL10, SRD5A1, SQLE, APOL2, IL2RA, C7, UGT2B15, COL1A1, LRP10, CD14, ADAM28, IDI2, ABCA1

Column: 12967_2026_8816_MOESM8_ESM.xlsx-sheat_1-Supplementary_Table_S2_Antibodies_used_for_multiplex_immunofluorescence_staining_PhenoCycler
Genes (33): FUT4, CD44, FASN, NCAM1, LDLR, BRCA1, HMGCR, PTPRC, NKX3-1, FOXA1, AMACR, ABCA1, CD86, PECAM1, KLK3, SREBF2, CD34, DHCR7, CD36, ABCG1, CD14, SREBF1, CD163, PDPN, CD4, ERG, PTEN, CD68, SCARB1, CD8A, TREM2, ABCA8, AR

Column: 12967_2026_8816_MOESM10_ESM.xlsx-sheat_1-Supplementary_Table_S4_Antibodies_used_for_western_blot_analysis
Genes (7): DHCR7, HMGCS1, SCARB1, HMGCR, SQLE, LDLR, FDFT1
